Gene lists read by software from the paper's tables and supplementary files (Rummagene). Names were converted to human gene symbols, whatever the organism studied; row order is not kept.

Genes (21): GREM1, DCN, CCN2, LOXL4, SAP18, FN1, MMP2, COL8A1, COL1A2, COL1A1, THBS2, IGFBP5, COL6A1, STC2, FLNC, CCDC80, COL12A1, TNFRSF11B, KLC1, RND3, ZFP91
Column: ebm-249-10401.nxml-TABLE_2-Ensembl_ID; ebm-249-10401.nxml-TABLE_2-Gene_symbol

Genes (2392): ZNF497, IFT22, FIBIN, NPIPB2, IL6, CCDC9, BHMT2, MPEG1, ZNF695, SCN2B, MLH3, GABBR1, DNAH1, RHOBTB3, ABCB11, NRGN, PRSS12, RSPO3, RCN3, CLEC18C, TRMT10C, KIAA0825, CTSK, RHNO1, MRPL45, GORASP2, PDPN, PKMYT1, SUMO4, PCNA, NCF1, RBL1, BCO2, BMP3, TPBG, ENAH, IFNG, MRPL15, AMDHD1, PANX2, CCDC154, EYS, PDLIM4, LAMA2, CETP, GOLM1, RPS3, SRPX, CENATAC, IGF2BP1, CES1, SPINK9, DUSP4, PEBP1, FBLN1, SLC9A4, POTEM, KCTD6, CLEC16A, ZDHHC11, ABRAXAS2, ANXA5, NIPAL1, ACKR4, CLEC1A, SLC35E3, IDUA, NKTR, GPR161, SNX7, PDGFRL, PDCD1LG2, CCDC13, ADAMTS10, AGAP9, FRAS1, MYO1B, CAVIN1, H2AC6, NPIPB9, PMFBP1, DZIP1, FGFBP2, ZNG1F, MGP, ABCA2, OVCA2, WNT5B, YAP1, GOLGA6A, ACAA2, ITFG2, MYO15A, MSR1, DCAF4L1, MFAP5, STPG2, UPK3A, NANOS3, RCAN1, SUCO, SLFNL1, MEIS3, CA4, G0S2, DHX34, FZD7, COL10A1, SLC11A1, DAPK2, RPL9, GRK7, MAGED1, HLA-DPB1, ULK4, SH3D19, CX3CR1, MGST1, SOX6, TTLL3, IGFBP6, SNRPC, SSR3, RYR1, TKTL1, TYMS, CTSO, CCR9, DDI2, CDHR2, RDH16, SSR1, PDLIM7, RHOXF1, RASGRF1, AGBL3, RFX7, PENK, F12, NUDT7, PRRT4, ACTN2, DCUN1D4, MED12L, ARL2BP, MGAT5B, CMTM1, REPS2, RASSF8, OSR2, NOTCH1, ANKRD20A1, CEACAM19, RNF213, ATP6V1G2, CFLAR, GJA1, NUSAP1, PNN, SNORC, NRSN2, DOT1L, QTGAL, LYZ, SCART1, KCNK12, CD24, PACSIN3, KCNA5, RECQL, KLRB1, UBLCP1, RRH, OR2B6, MRPS18B, RTP5, SDHC, ATP2C2, UNG, TUSC3, AKR7A3, TMEM269, SMAD6, ZNF117, SLC30A10, LINGO3, PDE1B, PPT1, THY1, MZF1, FN3K, HOXA10, CCR8, DACT1, SLIT1, FAM167B, PODN, PJA1, KHDRBS2, GAS1, SPMIP8, METTL18, GALNT1, NCR3, ADGRL4, ATG16L2, TENT5B, SPRY4, COL5A1, STC1, FYRD1, MAN2A2, MT1E, ZNF22, SDK1, GRIN3A, C1S, ELN, KCNIP3, OPN3, FBP1, MT-CO3, BOK, CNTN3, TLK2, MSMO1, KLRF1, MRC1, BCAT1, LUM, CDK8, DPT, NFASC, PSMA6, BORCS8, MT-ND1, LRRC37A, GNRH1, TOMM22, GALNTL6, UBAP1L, PRELID2, LOXL1, NPIPB4, LENG8, ORC6, SAMSN1, RPL36A-HNRNPH2, MRPL48, SLC22A31, MASP1, CENPQ, GP9, NEXN, CDHR3, SAFB2, UQCC5, MRPL51, POLR3G, HACD2, KCNQ1, WNT5A, CHST3, KBTBD8, CDH11, HUS1B, UMODL1, CAP2, N4BP2L2, COL23A1, MAPDA, QNG1, TIMM23B, RPS5, SLC3A1, ISY1-RAB43, RHOU, OR5B21, KANTR, OIT3, PTBP2, ADAMTSL3, UBAP2, CEP131, VIT, GNB3, OR2L8, SLC35G5, DRC4, ASIC1, FCMR, PDIA6, PDE6G, EMC7, CRYGN, GNMT, KDM4B, PTTG2, ZSCAN21, ODAD4, DRD4, VPS8, ICOSLG, KCNE5, CLEC12B, MRGPRF, NKG7, FFAR3, RPL14, BCL9, EHF, PGAP4, HSPB2, QRICH2, LHFPL6, SLC25A24, SLC25A48, ATP2A1, MPZ, PGAM2, NPTX1, PLIN4, B4GALT2, KRTAP10-3, ZNF239, MADCAM1, RAPGEF5, NFATC4, GPR85, MUC12, BRD3OS, GIMAP6, HTRA4, H2AC16, ANKK1, LY86, PTPRT, PGRMC2, MISFA, DYNLT3, CPZ, ZNF730, ZDHHC11B, GLO1, PPP1R10, CCNL2, PIPOX, PDE4C, MBOAT2, PMP22, RNF225, PRR11, ZXDB, CHST1, ZNF746, FOXD4L4, EEF1G, COL3A1, TF, CPLX1, CCL2, XKR9, XCR1, SCP2, OGT, SIX4, CACNG8, GTF3C6, LILRB5, KNDC1, DLL4, CWC22, SIPA1L2, SIGLEC11, SLC61A1, ARRDC5, TCEAL8, NPIPB5, ZNF385A, FAM185A, RAD51, YPEL3, CTSG, SMKR1, PCDHGA11, ATP5PD, METTL24, RPL23A, SH2D1B, ERH, SCD, SLTM, GABRE, ACTR2, PLCD4, FGF22, NDNF, PPIAL4E, ATP5MGL, LEFTY2, CEMIP, DDAH1, ADPRHL1, HYLS1, SPACA6, CLSTN2, RAB40AL, RYR2, PCGF3, IHO1, GIPC2, ISM1, XKR6, GCSAM, PRSS23, ELAVL3, PCNT, ATP5MK, LRRFIP2, UBTD2, HHIPL1, MAL2, HEPH, UPK3B, CA12, RPA3, ESD, NBPF26, TAF11L5, NSDHL, SLC6A13, ADAM20, MT-ND3, SMARCA5, MXRA8, ENPP2, WFIKKN1, NUDT11, NACA, LRIG3, PRRX1, FGL2, ECM2, FLYWCH1, TMEM14A, DLGAP5, SCMH1, SGCB, ARPC1B, PDGFRB, NRN1, FGD1, SERPINI1, DNAI7, CROCC, MET, TBX5, TAS2R13, RECK, CCDC81, HOPX, JCHAIN, LPP, ASS1, SLC39A6, PHOSPHO1, HTATSF1, VPS13B, MATN1, TMEM88, TBX15, STPG4, DNHD1, RELT, GBP4, C1orf54, LY6G5B, CRYZ, SPIN1, KRT10, MX1, AP1S2, RNASE6, COPZ2, GLRX2, SELENOF, NKAPD1, ANKRD23, SCN1B, THAP12, CSMD2, SS18L2, MT-ATP6, TFAP2C, CD160, RAB26, SMARCA1, RPS10-NUDT3, SRPX2, CSPG4, ADAM11, CORO2B, MYBPC3, PRPS1, AZIN2, ROBO1, LRP6, C2orf15, VMP1, MT-ATP8, NT5E, PTGFRN, KCNJ6, TNFRSF21, CATSPER2, MSANTD1, TAS2R50, DARS2, SPATA31A1, GPR171, PAPPA, ITGBL1, PERP, KCNK2, RFK, CHD2, ARCN1, RLN2, SANBR, NKPD1, ENOX1, FCER1A, GARIN1A, IQCN, C1orf226, NQO1, MECP2, CATSPERG, LRRN4CL, ORC4, DUSP5, C1orf115, P2RY4, SGPP2, GPR183, INAVA, LDHA, HRNR, HOXA11, FGF5, STMN2, RPN2, PTGES3L, DUX4, GPR52, COX7A1, HSPA8, CCM2L, MPDZ, SLC15A2, SUMO1, PLG, PXDNL, CCDC30, RAB11FIP5, CFAP53, STRADA, HLA-DMB, ADGRF3, LRRTM2, PPIAL4H, RGL2, NAGA, PDGFD, SLC10A4, HAVCR2, VASN, WWOX, FGF2, MT-CO2, MYH11, NTF3, FKBP1C, RP1L1, PARP10, NDUFS4, ITGB4, CES4A, CD79A, EFCAB11, CYP2D6, PNPO, TRHR, NRXN1, OCIAD2, S100A16, HDAC8, BRINP1, TOMM20, PI3, CD4, HEATR9, SEMA5A, MSH4, SLC19A1, C1QTNF5, CEACAM21, LPIN3, SCNN1D, ALDH1L2, DEPDC1B, UQCRHL, ITIH5, FAR2, CFAP54, CHST14, SAP18, NPIPA5, CARD14, RANBP17, HBA2, BICDL2, SLCO5A1, MMP14, DNAI4, ZNF165, C10orf95, ARHGAP44, FAM3C, TBX3, XAF1, CYP2E1, BIRC3, THSD4, ENPP4, CD300E, DCLRE1A, CCR6, CTSW, SEC31B, MT-ND4L, DNASE1L2, ZNF639, LYPD6, ICMT, PAM16, AKR1E2, TRIM25, MCM10, PF4V1, ISL2, PRR5-ARHGAP8, EME2, ADGRG6, PSMB6, TEKTIP1, DKK2, BDH2, FSCN2, UXT, ZFP1, C1QTNF12, MT-CYB, TAS2R31, LSAMP, LMCD1, MMGT1, BAIAP3, SLC25A43, GPC1, C17orf113, H4C8, LTB4R2, CRABP2, TRPM6, GAS6, PEA15, GOLGA6L9, SNRPB, LRRC15, AOC3, LGALS2, FCRL6, TG, MMP2, ARSJ, LENEP, ALOX5, TAFA2, TRAM1, UBE2N, MYO15B, AHNAK2, OR2T10, ITIH4, NFIB, IL17RB, FRA10AC1, H3C7, G3BP1, BBS12, PSG1, TEX29, SERINC4, CD248, RPA4, CCL4, NHERF4, SNED1, DDX21, C2orf92, SCGB1C1, ISCA2, GREB1L, TRIM73, PRR36, TRPV3, RNF217, SH2D4B, PDCD2, MORC1, CALCRL, CD81, FAM20A, TOM1L1, H2AB2, OR2L3, OR2L5, LGI4, SRPRB, KRTAP10-2, RALGPS1, NLGN3, ARF6, RTN4RL2, IMPDH2, GREM1, TREX2, C17orf67, GAR1, FBXO45, VSTM4, SLC9A8, ACTA1, SLC22A14, NEDD4, HSPG2, HLA-DQA1, NBPF19, FAM9B, PLA2G7, OR52B2, DOCK5, NBPF9, KYAT1, MGARP, F10, DHCR24, ARPIN-AP3S2, FLNC, FAM209A, NPM1, EMP1, ISLR, RGPD5, PPP1R8, WRN, LIMA1, RIC3, AMH, SCN8A, AXL, UVSSA, ZNF816, TMEM47, FKBP7, RDH14, GZMB, TRIM50, CD5, SYNC, DAD1, FMN2, SAXO1, PAQR5, GABRG2, EPHA10, RNASE4, LRRN3, EEF1A1, LOX, LRRC42, LRRC37A2, ANKRD18A, SHOX2, IP6K1, DKK3, SPACDR, SYDE1, APOBEC3B, IGFBP4, NKAPL, SPATA18, SLC2A10, SHISA7, CNIH2, SCT, EOMES, C11orf87, HTR2B, PCDHGA5, LDLRAD4, SCAND3, KIAA1217, CACNA1C, MYCL, HSPB6, PDE2A, PLGLB2, PPP1R12B, ITPR2, MAB21L3, PCYOX1, HAL, CCDC78, UNKL, CLHC1, UTP14A, PARD3B, LNPK, SYNPO2, SLC22A15, GPR37L1, CPVL, GRB10, CNTNAP3, TBX1, GRIN2C, CCBE1, APCDD1, LBH, UBE2D4, LAMTOR3, XNDC1N, REM2, KIR2DL1, CCDC180, KIAA1143, FAT1, TUBB, UNC50, SPDYA, CLEC4C, TMC4, CDH13, CYBB, PRB3, JSRP1, ZBTB33, AQP3, HPRT1, FGF17, EIF6, DOK6, PCDHGA12, MICOS10, ADAMTSL1, PIGL, AOPEP, ATP6V1F, UCN, LIMCH1, OR52K1, TMEM126A, RIMOC1, EMP2, SLC30A4, ALPK3, MYO10, SLFN5, SMIM38, HSD17B1, COL9A3, IQCJ-SCHIP1, LAMB1, KCNE1, HCCS, ATP8B1, COA7, EVI5, KDM4D, LMF1, ZFPM2, B3GNT4, DNAJC6, MYOCOS, MYH3, KLHL17, DNAH12, STK26, OR52P1, FSIP2, SH2D1A, PTX3, TMC1, ANKRD36C, GNG11, TMEM237, ECHDC2, PSAT1, NABP1, BORCS8-MEF2B, NAA30, NTNG1, BIK, ACOT4, RCHY1, PGPEP1L, HSD17B14, SLIT3, POLR2D, L3MBTL1, BRSK2, C1orf162, SCN11A, MIA, TCP10L, CHRFAM7A, RNASE3, GSTM3, LRRC75B, TCAP, SCLT1, SPTSSB, ANKRD18B, DLGAP2, FEZ1, RGPD1, SPATA6L, APOBR, SLC37A3, LEAP2, MAP1B, KIF27, USP49, POLR1F, HORMAD1, SEZ6, S100A10, CCL8, MGAM2, NPIPB12, FOXD4L1, CCDC150, ZCWPW2, TP53RK, CLEC10A, HLA-DOA, MOK, OOSP1, ZIC1, GSK3B, TSPAN13, MB21D2, RNF144B, MYO7B, TNNC2, PBX4, RPS4X, HECTD2, METTL9, DERPC, FAM228A, WDPCP, CYP4F8, CFAP58, CRHBP, XPO1, PRH1, COL8A1, ERICH6, ODAD1, PALD1, PAIP1, COL12A1, GABRD, CSAD, OVGP1, ANTXR1, ATXN2, SFSWAP, TGFBR1, PSME2, KIR2DS4, GVQW3, ZNF385D, ZNF771, OR56B1, TTC34, GTSF1, VPREB3, CYP4F12, FHOD3, ANO9, IFI44L, L1CAM, LARP1B, CCDC200, NDST3, HPF1, TENM3, A3GALT2, RFX8, SSTR1, PCDHGA9, KRT73, RBM23, LAMP3, SMIM10L2A, GALNT15, UNC5B, RPP40, EMX2, SLC22A13, FAM209B, DND1, LRRC73, CILK1, SLC26A1, PF4, DPYSL3, ZDHHC15, AMOTL2, PCDH17, CDRT4, STMN1, SLC35A1, IFNL1, TMEM192, TNRC18, TMEM123, STAC, CENPK, ZNG1E, OR4F17, NOTCH2NLR, ZC3H11D, ANKRD36, PCDHGB1, FZD4, NTNG2, MRPS6, CD8B, LDHB, PCDHGB2, CD1E, PCDHA4, NSUN7, CPNE9, ZNF706, UBQLN3, KIRREL1, MYEF2, MT-ND5, WDR64, UBE2S, COXFA4L3, SLC26A8, NRXN3, CAPNS2, ATP5MC3, PHLPP2, NXT1, AQP11, H4C1, KIR3DL2, FUCA1, ASPRV1, CCNH, CCAR1, EEF2, GRM2, TPMT, PCBP3, DDA1, PNPLA7, PCSK4, TMEM230, SLC1A1, EPS15L1, CAMKMT, PYGM, COX5A, IL20RB, SERPINE2, MEGF6, RHOT2, OSR1, PCDH18, PISD, SLITRK5, SLC39A5, GNG12, FNDC3B, C1QTNF6, TBC1D3I, NCS1, NPIPB13, LIPA, LAMC1, TNC, JPH2, UGGT2, DGKI, NME2, TMEM150C, NEB, AVIL, COL5A2, HBEGF, OR52K2, FBLN2, TMEM69, ASPG, ANLN, GKAP1, RPL29, CMTM8, GRIA1, CIT, WDR27, AMOTL1, VTA1, RBM44, CLEC20A, CCSER1, SLC60A2, SGMS1, CACNA1E, LTBP4, LRP4, OR2T11, PTPRK, SDAD1, TSPAN15, NPIPB7, TEAD1, RNF207, TAF11L2, DRICH1, MOCOS, GDNF, GTF2H5, SOD3, RBM14-RBM4, CD209, DNAAF1, CPNE4, ERMN, WDR86, CDC6, LSM2, SKA3, MKRN3, UQCRQ, ZEB1, APOBEC3C, NRP1, ACAT2, IL2RB, ACTR3C, FBXO25, MCAM, ABCA5, WHRN, RBPMS2, BAIAP2L2, TWIST1, MEOX1, GCM1, TAS2R19, CNN3, AOX1, ZNF169, HGD, CLMP, PNPLA4, OTUD7A, TVP23C, BRICD5, CCR2, LMTK1, TPH1, MORN1, SERPINE1, CDKN2A, THBS2, IL1R1, TENM1, SLC23A3, U2AF1, PNOC, TAS2R14, GUCA1B, MNS1, NFU1, CBY3, HSP90AB1, OR52H1, MRPL21, D2HGDH, MORC3, DYNC2I1, C1orf21, GFRA1, SPC25, CAV1, FILIP1L, INSYN1, GDPD3, GPR18, SCGB2B2, ARMCX1, MRPS10, CCN5, PRELP, TSPAN31, MLNR, RAMAC, KLF11, BNIPL, PARPBP, P2RY14, CFAP44, NUS1, KLC1, ARRDC4, MAMDC2, CD247, GNPNAT1, PIGP, ZFHX4, KIF23, LRRC32, C6orf163, HPCAL4, COX16, HSD17B6, KATNIP, ANO2, PTPN21, TMED6, SHISAL1, NUP214, NR2C2AP, PLPP3, FBXO5, PLXNA2, SLC25A20, RPL10A, SEMA6A, PAGE1, PLA2G4B, CC2D2B, FBXL13, CENPS-CORT, FJX1, CDH1, SPRY2, RPL7, FGF7, PPP2CB, ERRFI1, PPP1R14B, CRYAB, PRKN, CAVIN3, POLE2, FLACC1, SYCE1L, MZT1, EZHIP, MRPL35, GOLGA8B, GP1BA, CD52, ALS2CL, GPR15, TRMT5, HOXC8, PPEF2, TRNP1, SET, ATL3, NDUFAF4, SCNN1A, OSMR, TAFA5, BRCA1, AMHR2, GP1BB, OMG, FLRT2, PPA1, MT-ND4, NACAD, GINS2, SMIM34, RHPN1, CHIT1, TYW1B, RELN, IFNAR2-IL10RB, TXNDC9, BATF, ENOSF1, BCL6, STC2, DNAH17, FERMT2, ZNF586, CLK4, EEIG2, ZNF580, MEF2B, FOSL1, FGF1, CRTAM, TCIRG1, RILPL1, GOLGA6L4, EPB41L1, POLR2J3, IL27RA, GPR176, ELMO3, SPATA6, OR56A1, PDZD11, BANP, PPL, CNDP1, C16orf46, GZMA, CACNA2D1, LIX1L, AMACR, COL1A2, ARPP21, PHKG1, ADAM33, SLC4A9, TAS2R4, NPIPA2, MRAS, CD1B, EBLN2, PLXDC1, GPHRB, ABCA1, PSMA4, ACAP3, ADGRB1, ABLIM2, ZNF608, SRRM5, LAX1, FBLN5, COL11A1, PRXL2C, PPIAL4G, FST, RPL3L, PIWIL2, PCLO, NPIPB8, MAOB, CD86, FBLIM1, ABI3BP, CCND2, CLDN7, IGF1R, PSMA2, SVEP1, CCNE2, ARMH2, IGFBP7, ECM1, HAND2, CALU, AHSP, ADAMTS1, CD1C, TIMM9, CUBN, KLHL31, CIB2, TTN, PCMTD1, FOXD4, PSMD10, ADAMTS5, TMIGD2, SEPHS1, PRPF40B, GBP7, PLIN5, CD163L1, GPR137C, ZNG1C, CPE, ETS1, CCDC17, EPCAM, SPRY3, PRSS8, NID1, DPEP3, SHROOM3, HMMR, BAZ2B, MORN2, EFCAB12, UNC5CL, CNPY2, MIER3, SOFU1, ADCY10, KCP, NEK11, BTG1, TERT, CCDC89, VMA21, MORF4L2, POGLUT2, COL1A1, CILP, IRX5, H1-7, DOCK4, DHFR, CMKLR1, CXCL9, NR2F1, ATMIN, SHISA9, REELD1, PLSCR4, DUSP14, ADH5, PRDX1, POPDC1, ERCC6, CHRNA10, EBAG9, UCHL1, PAMR1, CATSPERQ, SGSH, MMP21, WDR89, SLC25A5, CDC25C, UCP3, TMEM97, MTCL3, INPP5J, C3orf62, ZHX1, FOXD4L6, KRT8, PIERCE2, LILRA4, KMT2C, ZC3H11B, OR5AN1, SPINK2, ANKRD11, CEP55, MSS51, DEGS1, TCL1A, SLC2A1, GIMAP8, RARRES2, KIR3DL1, GPN1, ZCCHC2, EFHC1, RPS26, MEX3D, GPNMB, COX7A2L, DZIP1L, MIPOL1, FBXO32, LRCH3, EEF1AKMT4, PAX2, LYRM7, FRY, EPB41L4A, LTBP3, HSPB8, LRRC37A3, C13orf46, SLIT2, NHLH1, EML1, RUFY4, ZBTB2, ANKMY1, FPGT-TNNI3K, COL4A3, CDH3, RGMB, ZNF425, SPIN2A, YIPF5, MKX, ARL4C, COMP, CNTNAP3C, GPX8, BDKRB2, NRAS, CLASRP, SLC25A2, GPR25, JAKMIP3, RBM33, SQLE, SNX2, ZNF776, LIMK2, SIGLEC1, EFCAB8, GSTO2, KCNMA1, HSPA13, PRODH, DEMA1, LSMEM1, KCND1, COIL, LASP1NB, EIF2A, C1QB, BCAS3, ALKAL2, HBB, NUPR1, HRK, ADAMTS12, MID1, NOTCH2NLB, AP1M2, CHCHD2, RCN2, TMEM109, RPS27L, VBP1, STARD7, SLC52A1, CFAP70, FCRLA, RND3, CTSL, CKS1B, SLC1A4, ATF1, TBC1D3B, MT-ND6, PPIP5K1, LRGUK, LAYN, TPST1, TIMP3, MKLN1, P2RY10, CHCHD10, RPL6, CCR5, WDR3, NES, BOC, NPFF, ATAD3B, UTP11, BTF3L4, PLGLB1, ROBO2, PUS3, MFAP2, IFITM2, TDRD6, TLR7, LRWD1, PHYKPL, DHRSX, NXT2, CXCR6, EIF3I, CADPS, PCP2, PAQR6, ATG7, KDELR3, H3-5, COL6A3, BMI1, CDC42, CCR4, KCNS1, TAS2R60, CCDC66, CTNND2, SRGAP2B, IMPG2, TADA1, NYNRIN, PDK4, ROPN1L, SIX2, CADM2, SLC25A3, MMP1, SRRM2, DNMT1, MT2A, KCNC4, ABCC9, LBX2, SPTSSA, NNMT, PGGHG, MCTS2, GZMH, ELK3, P4HA1, RABL3, OR2AK2, TMED7, ERFL, CSRP2, ADM5, RAB6B, COX7C, AKR1C3, CCN1, HMOX1, HTRA1, PTGIS, HYPK, PDPK1, NOB1, LTA, CKLF-CMTM1, COL15A1, ZNF304, SEMG1, RPL34, ADAMDEC1, CREB3L1, MRPL13, CD200, SRD5A3, ATXN1, IFNLR1, SH3PXD2B, ABCC2, FOXD1, MYH7B, AGAP6, CYP51A1, PCNX1, PDE1C, ACOXL, POU5F2, FCER2, PNMA3, KLF10, RASEF, VAT1, ABHD14B, ZNF577, AGER, ZNF581, MRPL39, PLPPR4, PPIL1, ITGA11, TCHH, OR52I2, C1QA, EHD2, CCN2, H1-6, NYX, CACNB4, EGFR, PIEZO2, KBTBD12, DPY19L2, KIAA1549L, MATR3, ST3GAL3, FAM156A, NCOR2, EIF4H, RSKR, LPAR2, MOXD1, RND1, NDUFAB1, RGL3, NSA2, NBL1, BTNL9, ARHGAP24, HOXC6, PSG5, RALGAPA1, SPDYE2, RPL7A, PDZRN3, NKX6-3, UBE2E1, KRTAP16-1, ASPH, OOSP3, SBK1, ARHGAP22, USP3, MYL9, KPNA2, NOTCH2NLC, CAPN8, CEMP1, CEP57L1, SPCS2, SPTBN5, ITGB1BP2, STARD9, TSSK6, SPPL2B, SMIM30, BLVRA, TUBA8, TMEM98, CALHM6, CCDC142, SULT1A4, GOLGA6L10, MAGI1, ST20-MTHFS, PRSS57, GPR135, SLC9A5, OTX1, RGS1, ACOT1, BCAR1, KCNJ14, OR6N2, ZDHHC19, KIAA0319, CERCAM, COL16A1, LARP6, NPIPB3, MYT1, KAZN, CPM, FOXD4L3, OLFM1, POSTN, UBE2T, ENHO, PCDHGA6, LUC7L3, RPLP0, BTBD19, GEMIN6, RHBDL1, ZFHX2, FAM229A, TXNL4B, PDIK1L, SNRNP70, SEMA3B, WDR62, CHODL, MRPS35, PTPN14, ARL17A, CEP15, TAS2R43, ELF3, CPXM2, GARNL3, ATP23, CRPPA, MOCS2, CCDC73, PKIA, SDC3, FNDC7, COLEC12, HLA-DRB1, OR2L2, DMAC1, OR6N1, BPNT2, DOK3, AKR1C2, SLC4A10, CXCL10, MFSD6L, NR2F2, UPB1, TMEM175, REEP3, NEDD9, PRSS27, NPIPB11, RSPO4, CGNL1, EID3, PROC, PPFIA4, PLK1, CCDC194, ARSG, MRPL18, NAXE, RBBP9, CXCR5, VDAC1, CCDC87, SCRN1, GOLGA8A, DCN, KIR2DL3, CEP295NL, PROCA1, SLAMF8, LRP1B, SERPINB2, TIMM17A, MTG1, NALF2, SUSD2, CEP63, MAP1LC3B2, SERPINB9, CTNNA3, CD1A, ZBTB20, GRIA3, EIF3L, CFAP45, CD8A, PTDSS1, PRF1, SYPL1, MARCHF4, EIF3F, SMYD3, WBP11, SCX, FBXO39, ADAMTS17, TEAD3, PHB1, PPP1R3C, LDAF1, RBAK-RBAKDN, ABHD16B, EZR, CACHD1, SVIL, TAF9B, ARHGAP26, CXCL3, LOXL4, SV2B, EVA1A, TM4SF1, ABCA7, CATSPERE, DPF3, CFAP251, ZSCAN10, THNSL1, ANGPTL2, TIPIN, ECHS1, PTGR1, STEAP2, ZNF625, RTRAF, NCAPG, MRNIP, PAPPA2, TMEM35B, ZBTB6, PLS3, STK3, CTHRC1, RAPGEFL1, PALM2AKAP2, GABBR2, LCT, PARVA, CNTNAP3B, BCCIP, NRG2, SEPTIN3, STOX2, FAM174A, RPSA, SRCIN1, FAM174B, GPATCH11, SLC22A1, PTP4A2, PPP2R3B, CLC, NDFIP2, ADAMTS2, STRC, PKD1L1, PSMG1, GPR17, PLA2R1, TMEFF1, OSTC, STAP1, REC8, KPNA3, APC, DOC2A, DBN1, YWHAB, SRI, IL23A, XRCC6, SNURF, NDUFB11, CCDC80, TMEM253, STRN3, PEDS1-UBE2V1, PPIC, TMEM132A, UTS2R, SKA2, HLA-DPA1, EPAS1, PPM1E, CD101, CR1L, ABHD14A-ACY1, C5AR2, MRPL32, FBXL8, IHH, HMGN4, GRAPL, PNRC2, ABCA10, DNAAF11, DSTN, MALRD1, CNIH1, KIAA1671, SAP25, ARHGAP4, RSPH10B, MAP3K6, AMT, MGAT4C, PLAT, NTRK3, DPP4, GPR75, LRP2BP, MND1, CIMAP3, JCAD, AGO3, GALNT14, DTNB, RPL4, FAM111B, TAS2R3, TSPAN3, SIM1, C1QTNF1, ANKDD1B, CD3G, WDR97, POGLUT3, CCNL1, CTNNBL1, MXRA5, NLRP6, HNRNPF, ST7L, CCL4L2, LYPD6B, PLAC8, MS4A4E, ZFC3H1, GSE1, UFL1, EZH2, SEMA3D, TWIST2, NIFK, PSMG2, OPHN1, HSPB7, ATP5MC2, ARG1, PLCB1, WNT10B, SLC35F2, COPRS, ZSCAN31, LOXHD1, GIMAP4, DIPK1A, TMEM254, PCDHGC5, CLEC18A, AMDHD2, CISD3, SOX15, LTC4S, LINS1, SNAI2, FAABTP, PIGG, XPNPEP2, TBX18, FPR3, CYP2D7, ANXA1, PRKACB, MELK, ABCA13, ALDH1A3, LIN7C, PPP1R16B, XRRA1, ZNF732, FCHO2, WDCP, HINT1, HMCN1, TMSB15B, KCNQ4, ERV3-1, ZCCHC10, SYT15B, TNFSF11, MYO1F, BMPER, TAS2R41, MOCS1, ANKDD1A, FAM180A, FCHSD1, CD33, XPO6, PRKCG, POLR2K, PRNP, BGLAP, FANCL, HBQ1, SLC16A2, C20orf204, SYT11, NIPSNAP3A, CHST10, FOLR2, RCCD1, GDF5, NUDT15, LIG1, FABP3, KY, APOLD1, FBN1, PLXNA3, CHAMP1, EFEMP1, SREK1, TMEM234, PKLR, TSSK4, CCND1, SLAMF6, KCNH3, RIBC1, MROH7, DNAH7, RNF182, MUC19, PABPC1L, HAS2, CTAGE6, PSG4, PCBD1, PDCL3, NEGR1, MT-ND2, ZNF208, PCDHGA8, C6orf132, MCF2L2, CFAP157, SMIM15, APBB3, MAPK8IP3, PCDHGB7, ZHX3, ALPK1, DGLUCY, PRSS53, KCTD12, KLRD1, SWT1, ANKRD2, GZMK, TLR3, HEXD, C1QTNF4, MRPS33, DLC1, GPR61, ATP9B, FAM193B, ADTRP, ARNT2, POU5F1, AGAP5, LARP4, TAS2R30, COLEC11, ZNF391, AURKA, CLDN9, CCDC169, RFX2, ADCY4, IFITM10, SFN, FXYD1, CD276, VGLL3, HLA-DQB2, OR56A4, HLA-DMA, TAS2R20, TYRO3, ADGRB3, ADGRL2, BICC1, RAB3B, IGSF11, ENO3, CSPG5, HLA-DRA, MISP3, MIB2, CLEC6A, SCIMP, FOXD4L5, LRRC4, VAMP5, RPS12, POLR2J2, RGPD3, EFS, FBXL7, EIF3E, FN1, MAEA, LRIT3, ASIC3, ILF2, CCDC6, ZFP36, SFI1, DENND3, GALNS, TGFBI, MRPL50, FKBP10, GTF2H3, UBQLNL, CSKMT, RBPMS, SIRT5, TRIAP1, OBSL1, TAS2R46, CDH23, SLC16A1, GFER, CSPP1, IGFBP5, CELA1, POMP, RAPSN, CD3E, LYRM2, CLDN11, HEG1, TENM2, ALDH8A1, GPR21, TBC1D3L, HP1BP3, SHANK2, KCNK13, PNPLA3, ATP5PF, F3, EXOC3L1, SPDYE16, MXD3, DCTPP1, NOS1AP, ICOS, OR2G6, SDR42E2, NFE2L3, CCER2, B4GALNT2, ADGRG1, RHEBL1, G3BP2, ERLEC1, NOXRED1, NOL3, LEKR1, NUP62CL, TMEM240, CHCHD4, ASMT, PABPN1L, LAMA4, CCDC24, APLP1, TAS2R5, MYRIP, LIMS3, VEGFB, STK17A, PCDHGA7, SCUBE2, CDK5RAP3, IGFBP3, EMILIN1, DDR2, STIMATE-MUSTN1, TMEM144, TRIM74, CERS3, PVALB, STX3, PILRB, GRIN3B, COL6A1, HSPB1, COL18A1, TNFRSF11B, MC1R, CATSPER1, STEAP1, RPL10, CCL3, CDKN3, TMEM14C, PNMA5, SCD5, ALG1L2, HMGN2, KCNK15, DLG2, ERC1, HSPA6, IL13RA2, NKX3-1, SULF1, SGK2, H4C11, ANO5, RHBDF1, SPMIP2, MACROD2, TRAT1, HCAR1, SMAD7, CRTAP, ENG, RCAN2, ATP5PB, C12orf75, STRN4, PRDX4, PFKFB3, HEYL, VAMP1, CFAP92, CFAP298-TCP10L, F8, CMYA5, DKK1, MFAP4, ACSS3, DCLK3, SELENOP, CHI3L2, TAP2, NXNL2, CEP70, CXorf65, SOX4, GLB1L3, ATG101, RSRP1, CYP26C1, PRLHR, HCST, FAM153A, ALDH1A2, TJP1, PTMS, HLA-DRB5, CLVS1, DCLK1, SSR2, CRYGS, SHF, EFNA3, RPA2, FAP, CUZD1, GCNA, ZNF333, RTL6, GPRC5D, GNPDA1, EPHB1, DAAM2, CENPH, KRT74, RAB7A, FARP1, NDUFB2, ALDH1B1, ANKRD36B, FRMD6, DCDC2, VDAC2, RBM7, MS4A4A, FABP5, SPR, CDC42EP1, MUC20, C17orf58, ME3, SH2D5, GLRB, CFAP68, NME1-NME2, DISC1, FAM157D, OBSCN, GTF2A2, SPPL3, MYH10, PHLDA3
Column: Table2.XLSX-SupplementaryTable2_KOKS_FC1_5-external_gene_name

Paper: PMC11750576 (part 1 of 2)
